Paper: PMC7886212
Source: Rummagene, which extracts columns of genes from supplementary tables. Genes are given as human symbols even where the study used another organism, and not in the table's order.

Column: pone.0247093.s001.xlsx-S1_Table-Gene_Symbol
Caption: differentially expressed between FLT3mut (ITD and/or TKD) and wild-type FLT3 samples (Bonferroni p-value <0.05, **S1 Table**)  Annotation of all probes significantly associated with FLT3 mutation status in AML.(XLSX)  Click here for additional data file
Genes (594): AAGAB, ABCB1, ABCB4, ABHD2, ACACA, ACLY, ACOT7, ACTA2, ACTG1, ACVR1, ADAMTS10, ADCY2, ADD2, ADGRE1, ADGRE5, ADGRG1, ADGRL1, ADIPOR1, ADISSP, ADK, ADPRH, ADRB1, ADRB2, AGO1, AHR, AIG1, AK2, AKAP8L, ALCAM, AMACR, ANKH, ANO7, ANXA1, AP3M2, AP4S1, APH1B, APOL4, APOLD1, APP, ARAP2, ARG1, ARHGAP22, ARHGEF12, ARL8B, ARSD, ARTN, ASAP1, ASRGL1, ATOSB, ATP1B1, ATP5MC1, ATP8B4, BAALC, BAHCC1, BAK1, BBS9, BEX4, BIK, BLTP3B, BMAL2, BMP1, C1QTNF4, C1orf21, C1orf216, C2CD2, C3orf80, C5orf15, CADM1, CARD9, CASK, CBX1, CCDC159, CCDC6, CCL23, CCL28, CCN3, CCNA1, CCNY, CCT6B, CD164, CD33, CDC34, CENPV, CFH, CFHR1, CFHR2, CHN2, CHPF2, CIBAR1, CLASP2, CLCC1, CLIP2, CLMN, CLNS1A, CLU, CMPK1, CNIH1, CNN2, CNTN1, COG5, COL18A1, COL4A5, CPA3, CPNE8, CPVL, CREBBP, CRTC3, CRYBG3, CSF2RA, CSGALNACT1, CSNK1G2, CSNK2A2, CT45A1, CT45A10, CT45A2, CT45A3, CT45A5, CT45A6, CT45A7, CT45A8, CT45A9, CTNNAL1, CTNS, CTSC, CTSG, CXorf38, CYSLTR2, DCAF6, DCUN1D3, DENND10, DHRS3, DIAPH2, DIPK2A, DLG5, DMWD, DMXL2, DNAJB1, DNAJC10, DNAJC7, DNM1L, DOCK1, DPP7, DRC9, DTD1, DYRK2, DZANK1, E2F2, EDEM3, EEIG1, EGLN1, EIF4A1, ELOVL5, EMB, ENDOD1, ENO1, ENPP2, EPB41, EPN2, ERI1, ERLIN1, ERMP1, ETS2, EXOC6, EXTL2, FADS3, FAH, FAM124A, FAM89B, FBXO22, FGFR1, FKBP3, FKBP8, FNBP1, FOXO1, FOXO3, FSD1L, FTCDNL1, FZD5, GAPDH, GATA3, GBP1, GBP4, GCH1, GCNT1, GFI1, GGTA1, GLI2, GLIPR1, GLT8D1, GMFB, GMPR, GNG2, GNG7, GOLGA6L22, GOLGA6L6, GOLGA8A, GOLGA8B, GOLGA8J, GOLGA8K, GOLGA8N, GOLGA8T, GPSM2, GRB10, GSTA4, GTSF1, GUCD1, GYPB, GYPC, H2AC18, H2AC19, H2AZ2, HACD4, HEATR6, HEBP2, HECA, HEMGN, HIP1, HNMT, HOXA10, HOXA11, HOXA3, HOXA4, HOXA5, HOXA7, HOXA9, HOXB2, HOXB3, HOXB4, HOXB5, HOXB6, HOXB7, HOXB9, HPGD, HRH2, HSD17B10, HSD17B4, HSH2D, HUS1, ICA1L, ID1, IDE, IDH1, IFT70A, IFT80, IGSF10, IKBIP, IKZF2, IKZF4, IL12A, IL1R1, IL1RAP, IL2RA, IL3RA, IL6ST, INAFM2, INF2, INPP5D, INSL3, IQCJ-SCHIP1, IQCK, IRX3, IRX5, ISG20, ITGAE, ITPA, ITPKB, ITPR2, IVNS1ABP, JAG1, JAK1, JAK3, KAT6A, KATNB1, KCNK5, KLF12, KLF7, KMT5B, KRT1, LAIR1, LAMC1, LAMP2, LBH, LCT, LDHA, LGALS1, LGALS3BP, LIG3, LMBR1, LMLN, LOC400499, LPGAT1, LRP10, LRP6, LRPAP1, LRRC17, LTBP3, LY9, LYRM1, LYRM2, MACROH2A2, MAGED1, MAML2, MAN1A1, MAP1A, MAP4K4, MARCKSL1, MARF1, MCAT, MEIS1, METTL8, MGAT4A, MGST2, MICOS10-NBL1, MITF, MKKS, MKNK2, MLC1, MLLT3, MMP19, MMP2, MMP24OS, MRC1, MREG, MRPL41, MSI2, MXI1, MYO1B, N4BP2L1, NBDY, NBL1, NCAM1, NDUFB2, NDUFV2, NEDD4L, NEK5, NFIX, NIPAL2, NIT2, NKX2-3, NLRX1, NME3, NME7, NMT2, NOG, NPRL3, NQO1, NR1I2, NR6A1, NRG4, NT5E, NUDT4, NUDT4B, NUDT6, OCLN, OGFOD2, OPN3, OPTN, ORAI1, ORAI3, ORMDL1, ORMDL2, OSBPL2, OSCAR, OTULINL, P4HA1, P4HTM, PABPC1L, PAM, PAQR8, PARP12, PBX1, PBX3, PCBD1, PDE3B, PDE4B, PDGFD, PFKFB2, PGD, PHYH, PIAS3, PIEZO2, PIGF, PIK3C3, PIK3CB, PIK3R6, PIP4K2A, PLA2G4A, PLAU, PLCG1, PLCL2, PLEK, PLEKHA8, PLS1, PNMA1, PPA1, PPA2, PPFIBP1, PPIA, PPM1A, PRDM16, PRDM4, PRDX2, PRICKLE1, PRKD3, PRMT9, PRXL2A, PRXL2B, PTBP3, PYCARD, QDPR, QPRT, R3HDM4, RAB38, RAB3D, RAB5IF, RABEP2, RAD23A, RAD23B, RAMP1, RAP1GDS1, RB1CC1, RBKS, RETREG2, RFTN1, RIOX2, RNF217, ROBO4, RPIA, RPS27, RPS27L, RPS6KC1, RRBP1, RTN4, RUNX1, S100A1, S100Z, S1PR1, SCAPER, SCD5, SCHIP1, SCML4, SDE2, SEC16B, SEC61G, SEL1L3, SELENOP, SESN3, SFMBT2, SFXN3, SGPL1, SGPP1, SIK3, SIPA1L1, SKIDA1, SLC11A2, SLC18A2, SLC25A35, SLC25A37, SLC26A2, SLC35B4, SLC38A10, SLC38A6, SLC39A11, SLC41A1, SLC44A2, SLC4A1, SLC52A2, SLC6A8, SLX4IP, SMAGP, SMC4, SMIM29, SMIM7, SMYD3, SNCA, SNRPN, SNURF, SNX22, SOCS2, SORT1, SP110, SPINK2, SPNS3, SPOUT1, SPRY1, SRGN, SRRD, SRSF8, SSBP3, ST3GAL1, ST3GAL4, ST6GAL1, ST7, STAB1, STAT5B, STIM1, STING1, STK24, STK36, STOM, STON1, STON2, STRBP, SUSD1, SV2B, SYDE1, SYNCRIP, TAB2, TAL1, TARP, TASOR2, TBC1D25, TBXAS1, TCF3, TCTN1, TCTN3, TENT4A, TFPT, TGIF2-RAB5IF, TIMM13, TIMM23, TIMM23B, TM4SF1, TMC6, TMC8, TMCO1, TMED9, TMEM144, TMEM14A, TMEM204, TMEM205, TMEM217, TMEM273, TMEM53, TMEM60, TMEM65, TMEM67, TMIGD2, TMT1B, TMTC2, TNFRSF13C, TNFRSF14, TNFRSF4, TNFSF12-TNFSF13, TNFSF13, TNRC6B, TOM1L1, TPI1, TREML2, TRIB2, TRIM16, TSLIG3A, TSPAN7, TUSC1, TWF2, TXNDC17, UBE2F, UBL3, UGGT2, USP40, USP45, USP48, USP54, UTP3, VIM, VKORC1, VNN1, VSIG10, VSIR, WASHC3, WBP2, WDR19, WDR35, WDR86, WDTC1, WIPI2, WT1, YES1, YOD1, YPEL3, ZAP70, ZFR, ZHX2, ZMYM4, ZNF185, ZNF274, ZNF655, ZNF662, ZNF667, ZNF721, ZNF804A, ZNRD2, ZRANB1, ZSWIM7

Column: pone.0247093.s003.xlsx-GSE14468-ID
Caption: Four of the microarray databases provided data about driver mutations in a few genes (**S3 Table**)  Differential distribution of recurrently mutated genes in wild-type FLT3 AML wild-type according to the presence or absence of the FLT3-like pattern.Data reported for mutations analyzed in GSE14468, GSE10358, GSE15434 and GSE17855.(XLSX)  Click here for additional data file
Genes (6): CEBPA, IDH1, IDH2, KRAS, NPM1, NRAS
